Paper: PMC11726018
Source: Rummagene, which extracts columns of genes from supplementary tables. Genes are given as human symbols even where the study used another organism, and not in the table's order.

Column: cd-24-0134_table_s12_suppst12.xlsx-Immunoscore_Renacer-Unnamed_4
Genes (5): ITGAX CD68 STAT3 CD8A TIMP1
